Paper: PMC13778057
Source: Rummagene, which extracts columns of genes from supplementary tables. Genes are given as human symbols even where the study used another organism, and not in the table's order.

Column: v1.xml-Table_5-Case; Data_Sheet_1.pdf-1-Case
Genes (5): C3, C5, C2, C6, C4A
